Paper: PMC9895440
Gene lists read by software from the paper's tables and supplementary files (Rummagene). Names were converted to human gene symbols, whatever the organism studied; row order is not kept.

Column: 41467_2022_35583_MOESM6_ESM.xlsx-Tn-SYMBOL
Caption: for the comprehensive ‘PanCancer’ T cell gene signatures from Zheng et al. (Supplementary Data **3**)  Supplementary Data 3
Genes (100): BACH2, RPLP1, RPL4, RPL18, RPS16, LTB, RPL37, PASK, RPSA, VIPR1, MYC, CD248, RPS4X, TMEM123, RPS27, RPS10, TXK, RPS23, RPS12, RPL19, PLAC8, LEF1, RPL12, RPS8, RPL30, RPL9, RPL11, EEF1A1, RPL13A, RPL3, IL7R, EEF2, EIF3E, SATB1, THEM4, RPL32, RPS28, RPS2, NOSIP, FLT3LG, RPS13, RPL10A, NELL2, KLF2, RPL13, NOG, RPS15, RPS5, RPS18, RPS3A, TRABD2A, RPL26, RPLP2, EEF1G, RPS14, ACTN1, RPL31, RPL18A, CD55, SCML1, MAL, RPL39, ARMH1, RPL29, RPS3, C1orf162, EEF1B2, RPL14, RPLP0, RASGRP2, RPL34, SELL, LDLRAP1, RPL28, RPL8, PABPC1, RPL10, RPL36, RPS21, LDHB, RPS25, RPL6, RPL7, SPINT2, TCF7, ICAM2, RPL35A, RPL38, RPS6, RPS9, RPL21, RPS27A, SERINC5, RPS15A, S1PR1, RPL5, RPL22, TPT1, CCR7, IL6R

Column: 41467_2022_35583_MOESM6_ESM.xlsx-Il7R-Tm-SYMBOL
Caption: for the comprehensive ‘PanCancer’ T cell gene signatures from Zheng et al. (Supplementary Data **3**)  Supplementary Data 3
Genes (90): RPLP2, CREM, PERP, RPS14, FOSB, RPL13, PLK3, CXCR4, S100A10, TIPARP, CAMK4, ELL2, CDKN1A, PTGER4, TENT5C, BTG2, TSC22D3, EIF1, AREG, RPS18, KDM6B, PARP8, MCL1, SLC2A3, LSR, BTG1, TUBB2A, FTH1, VIM, RORA, FAM177A1, PFKFB3, RPL39, JUNB, LEPROTL1, GPR183, FOSL2, RPS12, ATP1B1, SMIM3, PER1, LMNA, PDCD4, SRSF2, CD55, IL7R, CSRNP1, ZFP36L2, TNFAIP3, TOB1, ARL4A, RPL30, SRGN, RPS29, RPLP1, GABARAPL1, RPS27, RPS3, NR4A2, CD69, MYADM, NR4A3, STAT4, ZFP36, FOS, DUSP1, JUND, ZNF331, PTMA, PIK3R1, EZR, GLIPR1, KLF6, SKIL, TUBB4B, PABPC1, ANXA1, GFPT2, TPT1, CCNH, SC5D, YPEL5, RGCC, NIBAN1, EEF1A1, PDE4B, CD44, EML4, PBX4, AHNAK

Column: 41467_2022_35583_MOESM6_ESM.xlsx-uncharacterized-SYMBOL
Caption: for the comprehensive ‘PanCancer’ T cell gene signatures from Zheng et al. (Supplementary Data **3**)  Supplementary Data 3
Genes (6): RPL39, RPL30, RPS3, RPL10, RPS15A, RPS14

Column: 41467_2022_35583_MOESM6_ESM.xlsx-ZNF683pos-CXCR6neg-Tm-SYMBOL
Caption: for the comprehensive ‘PanCancer’ T cell gene signatures from Zheng et al. (Supplementary Data **3**)  Supplementary Data 3
Genes (74): PSMB9, GLIPR2, IL32, CCL5, GIMAP7, IFNG, LGALS1, EMP3, PLEKHF1, GIMAP4, HCST, TMSB10, SAMD3, LY6E, LAT, ACTB, PTPN6, GIMAP1, DENND2D, CD99, GZMH, HSPA1A, TXNIP, SIT1, SASH3, TMSB4X, MYL12A, LIME1, CD244, RCSD1, TNF, AGTRAP, SH2D3C, S100A6, CTSW, GIMAP6, PFN1, ZNF683, SH3BGRL3, CISH, CYTH4, HSPA1B, CORO1A, RAC2, FCRL6, B2M, ACTG1, GZMA, PYCARD, TRAF3IP3, ACAP1, CALHM2, MYO1F, SH3BP1, EGR1, CSK, RGS19, GSTK1, CD2, THEMIS, CD52, ZYX, CKLF, PPP1R18, PTPRCAP, NKG7, PTGDR, EVL, CLIC1, HSPA6, LCP2, PDLIM2, S100A4, TBC1D10C

Column: 41467_2022_35583_MOESM6_ESM.xlsx-GZMKpos-earlyTem-SYMBOL
Caption: for the comprehensive ‘PanCancer’ T cell gene signatures from Zheng et al. (Supplementary Data **3**)  Supplementary Data 3
Genes (91): CCL4, CXCR5, HLA-DPB1, APMAP, SH2D1A, SRGN, CRTAM, RPL27A, EOMES, CCL3L3, CCR4, RGCC, HNRNPLL, GGA2, DNAJB1, CD44, DUSP2, ENC1, CCL5, CMC1, YPEL5, TUBA4A, HLA-DQB1, RNF19A, SRSF7, HLA-DRB1, LYST, CHI3L2, NAA50, NFATC2, KLRG1, GZMM, HLA-DQA1, DKK3, CXCR4, DTHD1, CLDND1, RPL23A, RPS3, RPLP2, FCRL3, BTG1, PIK3R1, FYN, GPR183, RPS27, RPS29, RGS1, CD28, RPL28, ITM2C, HLA-A, MARCKSL1, DUSP1, MS4A1, PLCG2, NR4A2, EEIG1, RPS15A, CST7, CCL4L2, TC2N, PLEK, GZMK, EIF1, CEMIP2, PDCD4, TRAT1, AOAH, LGR6, PDE4B, PASK, PTPRC, CD74, H3-3B, HLA-DPA1, SAMD3, ARAP2, IFRD1, YBX3, COTL1, PDLIM1, RPL13A, EPHA4, TNFSF9, ZNF331, RPL13, F2R, GZMA, RPS25, TENT5C

Column: 41467_2022_35583_MOESM6_ESM.xlsx-GZMKpos-Tem-SYMBOL
Caption: for the comprehensive ‘PanCancer’ T cell gene signatures from Zheng et al. (Supplementary Data **3**)  Supplementary Data 3
Genes (100): OASL, CPNE7, CCR5, LYST, CD38, FABP5, CFL1, CLIC1, EOMES, PYHIN1, NKG7, GZMK, PSME2, CNN2, F2R, TRAT1, PTPRC, HLA-DPA1, HLA-C, HLA-DQA1, HLA-DMB, SAMD3, HLA-A, OAZ1, CD27, SUB1, REEP5, DUSP4, GLIPR2, CRTAM, DUSP2, RGS1, CHI3L2, PSMB9, CXCR4, ACTB, CST7, NAA50, MYL12B, IDH2, ITM2C, CORO1A, DTHD1, MYL6, FRMD4B, CD44, HLA-DRA, CASP4, CLEC2B, IL32, CD8A, CXCR3, GZMA, CD2, UBE2L6, GYG1, ATP5F1E, RNF19A, ENC1, SH2D1A, ITGB2, PTPRCAP, HLA-DQB1, GIMAP4, HLA-DQA2, HLA-DPB1, LCP1, TERF2IP, CCL4L2, CCL5, CD74, GZMH, IFI16, HLA-DRB1, ADA, PSMA7, PFN1, ARHGDIB, CCL4, PSME1, APOBEC3G, PLAAT4, GGA2, ITM2A, NFATC2, APOBEC3H, COTL1, TMSB4X, HNRNPLL, WIPF1, GBP5, CTSC, ARAP2, HLA-DRB5, HLA-DMA, CAP1, AOAH, APOBEC3C, ANXA5, CMC1

Column: 41467_2022_35583_MOESM6_ESM.xlsx-TEMRA-SYMBOL
Caption: for the comprehensive ‘PanCancer’ T cell gene signatures from Zheng et al. (Supplementary Data **3**)  Supplementary Data 3
Genes (100): TMSB10, RAP1GAP2, FGR, PALLD, KLF2, B2M, EFHD2, PFN1, CXCR2, GZMB, HLA-C, NKG7, PLEK, LGALS1, LAIR2, FCRL6, BIN2, GNLY, ZEB2, FLNA, LPCAT1, GZMM, CCND3, KIF19, CMKLR1, TM4SF19, CEP78, PLAC8, COL6A2, KLRG1, C12orf75, MYO1G, MYO1F, VCL, C1orf21, PROK2, RAP1B, ITGAM, LITAF, AKR1C3, RASSF1, PDGFD, ITGB2, SLCO4C1, SAMD3, SYNE1, MYBL1, TTC16, ASCL2, EMP3, S1PR5, PTGDS, DSTN, PATL2, MYOM2, RASGRP2, KLRD1, MATK, PLEKHG3, FGFBP2, CX3CR1, KLF3, LYN, S1PR1, FCGR3B, ADRB2, TPST2, PRF1, IFITM2, ITGB1, TBX21, TTC38, CXCR1, PRSS23, GK5, SLC1A7, ADD3, RASA3, SPON2, SSBP3, TLE5, GZMH, FCGR3A, SH3BP5, KLRF1, CD300A, TYROBP, OSBPL5, SPN, STK38, AGPAT4, TGFBR3, CST7, MTSS1, MLC1, CTSW, TSPAN2, PXN, S100A4, LILRB1

Column: 41467_2022_35583_MOESM6_ESM.xlsx-KIRpos-EOMESpos-NK-like-SYMBOL
Caption: for the comprehensive ‘PanCancer’ T cell gene signatures from Zheng et al. (Supplementary Data **3**)  Supplementary Data 3
Genes (100): OFD1, YES1, IRF8, HLA-DQA1, MAPK1, FYN, IL2RB, KLRC2, BTG1, FCRL6, IDI1, FGR, DTHD1, S1PR5, KIR2DL3, FCRL3, TNFSF9, PRKCH, MATK, GZMM, CMC1, KIR3DL1, CTSW, SH2D1A, PIK3AP1, GZMK, KLRD1, FOS, ERGIC1, VPS37B, PIK3R1, PDCD4, PDLIM1, IFRD1, CXCR4, GCSAM, SH2D2A, EOMES, DUSP2, ZFP36, NCR1, APMAP, TUBA4A, NKG7, HSPA5, REL, PTGDR, CD300A, FCGR3A, PITPNC1, KLRF1, ZNF331, HLA-B, PDGFD, LYST, PLCG2, IKZF2, DKK3, KLRC3, XCL1, LPCAT1, CRTAM, FAM177A1, HCST, SRGN, LGR6, TYROBP, CEMIP2, IRF1, FEZ1, CYRIA, CTBP2, HLA-A, XCL2, PABPC1, H3-3B, LITAF, RAB9A, PLAC8, CD74, PDE4A, CST7, KIR2DL1, MAFF, TRIO, TUBB4A, KLRG1, ADAM28, NR4A2, ABCB1, IFNGR1, CHPT1, SKAP2, AOAH, DUSP1, TRAT1, LYN, CD160, VIPR2, KIR3DL2

Column: 41467_2022_35583_MOESM6_ESM.xlsx-KIRpos-TXKpos-NK-like-SYMBOL
Caption: for the comprehensive ‘PanCancer’ T cell gene signatures from Zheng et al. (Supplementary Data **3**)  Supplementary Data 3
Genes (99): IRF8, KRT86, SYK, MAFF, ITGAX, IL2RB, KRT81, IKZF2, CYRIA, ID3, ABCB1, RHOC, HOPX, PDE4A, KIR3DL1, SCML4, B3GNT7, LYN, TLE1, MGLL, NR4A2, SYNGR1, RIN3, GNLY, TNFRSF18, MAP3K8, CD160, NCR3, FES, LAT2, CD63, IFITM3, FCER1G, ZNF683, SPRY2, CTSW, PABPC1, CD7, VPS37B, FAM177A1, KIR2DL1, GPR65, CXXC5, XCL2, AOAH, ARHGAP9, FOSL2, DGKD, CLNK, PIK3AP1, GSTP1, NCAM1, CCDC50, ZFP36L2, XCL1, SH2D1B, TXK, CD300A, KLRC1, KIR2DL4, CAPG, FOS, KLRD1, ZNF331, ADAM28, PLCG2, FCRL6, KIR2DL3, SLA2, KLRC3, TMSB4X, CDIP1, LITAF, IFITM2, CD9, AREG, UBASH3B, NR4A1, SERPINB6, KLRC2, REL, ADRB1, NR4A3, DOCK5, PTPN22, ATP8B4, CTSA, ZFP36, MATK, KIR3DL2, NCR1, EPAS1, CAPN12, SLC16A3, PIK3R6, LDLRAD4, PDGFD, PIK3R1, TYROBP

Column: 41467_2022_35583_MOESM6_ESM.xlsx-ZNF683pos-CXCR6pos-Trm-SYMBOL
Caption: for the comprehensive ‘PanCancer’ T cell gene signatures from Zheng et al. (Supplementary Data **3**)  Supplementary Data 3
Genes (99): LGALS3, IFITM2, GZMB, PPP1CA, COTL1, CD53, ITGA1, PHLDA1, S100A4, CD7, PSME2, CXCR3, ITGAE, ID2, TPM3, CXCR6, XCL1, TXN, CTSD, CD52, LDLRAD4, GLUL, CORO1A, TMEM14C, CD3D, XCL2, PFN1, ACTR3, S100A6, MYL12A, ANXA5, CRIP1, CAPG, HOPX, ZYX, TAGLN2, CTSA, IDH2, ARPC3, SMIM3, RAC2, PFKFB3, CCL5, CAPZB, ATP5F1E, PTGER4, LCP1, CFL1, ANKRD28, ACTG1, PGK1, CD63, ANXA2, CD96, GLIPR1, ZNF683, ARHGDIB, PTPN22, ABRACL, MYL6, CD2, ALOX5AP, GAPDH, ITM2C, OSTF1, GPR25, FKBP1A, S100A10, RGS1, KLRC1, CAP1, LGALS1, MSN, SPRY1, ACTB, ADAM19, ZFP36L2, LSP1, PERP, ARPC2, ANXA1, NDUFS5, IL32, MCL1, TPM4, TMSB4X, SH3BGRL3, VIM, LDHA, SAMSN1, CLIC1, ARPC1B, FKBP11, TNFAIP3, S100A11, CKLF, EMB, GZMA, MYL12B

Column: 41467_2022_35583_MOESM6_ESM.xlsx-GZMKpos-Tex-SYMBOL
Caption: for the comprehensive ‘PanCancer’ T cell gene signatures from Zheng et al. (Supplementary Data **3**)  Supplementary Data 3
Genes (99): CD82, HLA-DQB1, TNIP3, HLA-DPB1, PTMS, VCAM1, CTSC, ICOS, CCL4, TIGIT, CCL4L2, COTL1, CBLB, GZMK, TSC22D1, CD74, APOBEC3G, HLA-DRA, CXCL13, HAVCR2, CD8A, CD200R1, PDCD1, TRAT1, HMOX1, CD38, BPGM, HLA-DRB5, DUSP4, PRF1, SIRPG, CCDC141, CD2, PMCH, RNF19A, FABP5, LAG3, GFOD1, CXCR6, ITM2A, HNRNPLL, NAB1, APOBEC3C, CCR5, TOX, DUSP5, GZMA, MAP1LC3A, HLA-DPA1, DUSP2, HLA-DQA1, PARK7, IFNG, LYST, ANXA5, CST7, TTN, AKAP5, SNAP47, RGS2, FKBP1A, RGS1, HLA-DQA2, HLA-A, TRPS1, BATF, CARD16, SERP2, CSF1, DTHD1, CADM1, IGFLR1, CD27, CTLA4, GALM, GGA2, CCL3, ETV1, TNFRSF9, CCL5, SLA, CCL3L3, NAMPT, EOMES, SAMSN1, CMC1, TNFSF4, PRDM1, HLA-DMA, ACP5, IFI16, SEMA4A, NKG7, HLA-DRB1, LAYN, NDFIP2, FASLG, PHLDA1, SMIM43

Column: 41467_2022_35583_MOESM6_ESM.xlsx-Tex-term-SYMBOL
Caption: for the comprehensive ‘PanCancer’ T cell gene signatures from Zheng et al. (Supplementary Data **3**)  Supplementary Data 3
Genes (99): GEM, BATF, TBC1D4, SYNGR2, SARDH, CD109, PTMS, CTSD, ETV1, RBPJ, DUSP4, RGS13, INPP5F, TNFRSF9, TOX, GAPDH, GZMB, VCAM1, TNFRSF18, PHLDA1, MYO7A, CD7, CD200, LYST, UBE2F, SNX9, LMCD1, CD63, CSF1, SIRPG, ITGAE, FUT8, IFITM10, LRRN3, ATP8B4, PHEX, AHI1, PARK7, PDCD1, CD27, IGFLR1, CD82, ID3, KRT81, ICOS, GOLIM4, IL2RA, MYO1E, TOX2, KIR2DL4, TIGIT, RAB27A, GNG4, FAM3C, ENTPD1, CTLA4, HLA-DRA, HAVCR2, LAYN, MS4A6A, ACP5, SNAP47, AKAP5, CAMK1, RGS1, RGS2, CCL3, PKM, ASB2, TPI1, CCND2, MAST4, CHN1, CLNK, KRT86, TSPAN13, ITM2A, FKBP1A, SRGAP3, HMOX1, TNS3, NAB1, AFAP1L2, SOX4, GALNT2, ZC3H12C, PDE7B, FABP5, PDLIM4, VDR, ZBED2, NDFIP2, GFOD1, CXCL13, PON2, TNFSF4, LAG3, DNPH1, CXCR6

Column: 41467_2022_35583_MOESM6_ESM.xlsx-OXPHOSneg-Tex-SYMBOL
Caption: for the comprehensive ‘PanCancer’ T cell gene signatures from Zheng et al. (Supplementary Data **3**)  Supplementary Data 3
Genes (48): CXCL13, KRT81, CBLB, PDCD1, ENTPD1, TNFRSF9, AHI1, PRDM1, ETV1, SARDH, VCAM1, DGKH, CCL3, LAYN, CTLA4, TNIP3, ABCA2, TIGIT, BATF, FUT8, ACP5, AFAP1L2, AKAP5, INPP5F, SHC4, RAB27A, CD7, LAG3, NEBL, MAST4, PHLDA1, SNAP47, HAVCR2, TNS3, FAM3C, TIAM1, DUSP4, MYO7A, RIN3, KIR2DL4, IFITM10, GCNT1, LYST, TNFRSF18, CSF1, PAM, TOX, MAOB

Column: 41467_2022_35583_MOESM6_ESM.xlsx-TCF7pos-Tex-SYMBOL
Caption: for the comprehensive ‘PanCancer’ T cell gene signatures from Zheng et al. (Supplementary Data **3**)  Supplementary Data 3
Genes (392): DALRD3, BMERB1, BARX2, RPS5, EIF2D, CD82, TMEM134, CHGB, BANF1, SIPA1L1, HIF1A, FGFR1, WDR83OS, GRAMD1A, NAP1L1, SMS, SFXN1, PHB2, BATF, SGPP2, CD27, CORO1B, GPX1, RPL3, TSPAN5, MAN2B1, AP3S1, NTRK2, ERGIC3, ST8SIA1, CARHSP1, EIF3L, MAML2, COX8A, PMAIP1, ZNF638, BBLN, RNFT1, CHN1, RAB11FIP1, ZNRF1, SH3BGRL2, RPS24, TMEM243, RPUSD3, IMPDH2, ZBED5, RNASET2, GRHPR, MAPKAPK3, GNG4, TBC1D4, ST13, PAK2, DGKH, SYPL1, AHR, NMB, GPX4, RPL9, ACTN1, CD84, SH2D1A, FAM107B, EIF4B, FHIT, CALM3, CAMK1, ATM, RPLP1, CD40LG, RPL10A, RPL4, RPL6, CD151, ASNS, TMBIM4, NPM1, CRTAP, PASK, NDUFAF3, MTA3, COL9A2, BTLA, LDHB, TCF7, ZNF292, ADPRH, MYL6B, RNF19A, NME3, TESPA1, TBXAS1, COMMD6, HBS1L, RPS7, ARID4B, NR3C1, APP, IGFBP4, SEC11A, NCOA7, LRRC8D, ARMH1, BEX4, ZC2HC1A, IKZF4, ZNF706, RANGAP1, EIF2S3, CCDC6, IRAG2, NDFIP2, DNPH1, RPL10, CD200, RPS4X, EBI3, LYST, GRSF1, RPL22L1, LIMS2, HPCAL1, GYPC, CTSL, EVC, AHI1, RPL15, ACTG1, STAM, TIGIT, IFNAR2, SLC25A6, MRPL35, EIF3E, PIK3IP1, NUDT16, RHBDD2, ATP5F1D, LY96, HS3ST1, ALDH6A1, CCNI, KIAA0319L, SLC7A6, FCRL3, CCR4, CCDC141, C12orf57, SDCCAG8, SH3KBP1, GRB2, HMGN3, SPCS1, TSPO, SFI1, RPS8, ATP5F1A, TSHR, LIMA1, FABP5, ZC3H12D, CTSB, KAT6B, RBPJ, ICOS, EVI5, CCR7, STAC, TTN, TNIK, TAF9B, CIRBP, ASAP1, EDF1, EIF3D, SV2A, CD79B, SARDH, FAM184A, COX5B, RPL41, ANKS1B, RPS18, TMEM64, RPL19, PKIA, SREBF2, WBP1, CYSLTR1, RPL18A, PPP1R2, SMCO4, RPS2, RPS26, EVC2, FXYD5, TNFSF8, RPL13, UCP2, GOLGA8B, NAB1, CD79A, METTL8, NBEAL1, COX4I1, ALKBH7, MTUS1, FAAH2, MRPL3, EEF2, BIRC3, FBXO32, SLC35A2, BCL6, CYBRD1, IL6R, PELI1, PPM1G, HNRNPK, MRPS21, SPTAN1, GDI2, TASL, SHLD1, RPL18, TOMM34, TSHZ2, HECTD2, RPS9, P2RY10, KDM5B, MS4A6A, SMPDL3A, RPL32, INPP1, RGS10, CARS1, CD28, PFDN5, GADD45G, PON2, TNFRSF4, CD80, PYCR1, RPL7, MPST, TMEM245, ANXA7, ZNF610, PCMTD2, DLD, ELMO1, RGS2, THADA, IGFL2, ITPKB, FZD6, HMGN1, HNRNPLL, NAP1L4, LAT, DGKA, KCNK5, TP53INP1, RPL29, RPL24, SMAP2, CEP170, MBOAT7, SESN3, EEF1B2, CLNS1A, EEF1G, OXA1L, MYCBP2, RPL8, NPAT, ZNF580, CXCL13, SELL, MAGEF1, BEX2, NFATC1, SIAH2, LIMS1, RMND5B, NINJ2, ANAPC16, SRFBP1, ANP32B, ATP5MC2, NSF, LIMD2, PTPN13, RPL5, RPL22, RPL7A, RPL37, RPS3A, SCCPDH, DUSP4, TSPAN14, CNIH1, SMARCE1, EEF1A1, AMPD3, SFXN2, RPL36, EPHX2, SRGAP3, RPL35A, CTTNBP2NL, PAM, EIF3F, STT3B, ISCU, RAB30, RPS10, C19orf53, TLK1, CTHRC1, SLC25A46, MZT2A, MEAF6, SMAD1, ZEB1, GEM, RPS28, TNFRSF9, ZC3H7A, PTK2, MSI2, NACA, PHEX, FKBP5, PRDX2, RPL12, ITM2A, TIAM2, PTPN14, NIT1, CAV1, NME2, HNRNPA1, LHFPL6, EIF3H, CEMIP2, PABPC1, RPS13, PHACTR2, PPP1CC, PARK7, RPL34, NUDT21, CLPP, LTAP1, VOPP1, TRAF1, ZBTB46, PJA2, RPS23, TOX, RPL11, BTF3L4, STAMBPL1, RPL23, SIRPG, APEX1, SLA, PRDX1, PSIP1, ELAPOR1, VDR, TMEM123, HYI, PGLS, SOD1, PEBP1, CPM, MAGEH1, TNFRSF25, SPOCK2, RPS6, TSR3, IL10RB, NDUFB1, TACC3, TCEAL8, EID1, PTP4A3, GK

Column: 41467_2022_35583_MOESM6_ESM.xlsx-ISGpos-CD8pos-T-SYMBOL; 41467_2022_35583_MOESM6_ESM.xlsx-Tc17-SYMBOL; 41467_2022_35583_MOESM6_ESM.xlsx-NME1pos-T-SYMBOL
Caption: for the comprehensive ‘PanCancer’ T cell gene signatures from Zheng et al. (Supplementary Data **3**)  Supplementary Data 3
Genes (386): RPL17, TP53I13, CCL20, DUSP1, RNASET2, PRSS35, ERN1, NPAS2, RASGRF2, RPS23, CYB5A, CA2, DHRS3, ADAM12, RPL19, RPS12, NR1D1, LZTS1, GCHFR, NCR3, RAB11FIP1, LRP12, TRAF1, PLAC8, IL23R, COLQ, PIK3IP1, TMEM14C, IRS2, EML4, IFI44L, PLCB1, BMAL1, CYTH3, ANK1, TBXAS1, ADRB2, MPRIP, TNFSF13B, CEBPD, IL17RE, ABTB3, MBOAT1, RPL18A, VSTM4, ZBTB16, PNP, ID2, PHACTR2, PLXND1, PRR5, SIPA1L2, SKAP2, RPL21, TMEM71, CXXC5, TMED10, BZW1, PPARG, RPS3A, TNFAIP8, RPS4X, ELOVL6, BTG1, LAPTM4B, ADAM10, NEO1, MCAM, FOS, CD6, SEC61B, HNRNPUL1, RBL2, NEK7, RGS18, ZFP36L1, CDK5RAP1, IL23A, CA10, IRAK2, LATS2, RAB6B, CTSH, C3AR1, CAMK4, PLEKHA7, MFHAS1, XBP1, RPL10, AMPD2, RPL15, MATN2, P2RY14, RPS8, KDM6B, CCNH, GPR35, G3BP2, C2CD4D, RUNX2, DSE, MGAT4A, PRDM1, CYB561, GYG1, PTGER2, HELZ, LTB, ABRACL, TDRKH, TNF, FSD1, RPL32, TRIQK, EIF3E, SOCS2, GNPDA1, NTN4, TXK, IL7R, YWHAQ, ESPN, COL5A3, RPS27A, FHL1, MACC1, NFKBIA, SATB1, PDE4D, ARL4A, NUP62, ABCA1, GLRX, RPL28, RPL35, TMEM171, RPL22, GFPT2, TNFAIP3, SPRY1, S100A4, GPR183, ME1, LUZP1, IL12RB2, PIM1, CDC14A, TSPAN15, RPS6, GTF3C1, CRY1, SLC7A5, FEZ1, TMIGD2, COL5A1, SYNJ2, RGS2, TANC2, RPL29, RPL9, CASP1, PIM2, LPCAT4, B3GALT2, GPR171, PRNP, CLINT1, DRC9, EEF2, CCNG2, THBS1, RPSA, CCR1, PLD1, ELL, ARL14EP, NSG1, CTSA, MMD, LAPTM5, CD151, ARL3, BTG2, RPS13, TIFA, KLRB1, THRA, TTC39C, RPL4, IL26, KIT, BHLHE40, TGFA, ZC3H12A, S1PR5, EEF1B2, SLAMF1, IGFBP4, RPLP0, CELF2, NMRK1, RPL34, MGAT5, TNFRSF25, SORL1, SLC7A6, PBX4, RPS9, OSTF1, GPR65, CCR2, IFI44, MPZL3, IFNGR1, IL4I1, FURIN, RARG, IL2, MXI1, RPL7, CERK, ANKRD28, LST1, CMTM6, IL18RAP, RPS5, ABCB1, IL12RB1, HPGD, STON1, CPNE7, SQSTM1, B3GNT8, CXCR6, PMVK, IGSF22, APOL3, WDFY2, MYO1D, ABHD15, YIPF5, FLT3LG, STAT4, RPL8, CCDC107, EEF1G, PHTF2, CACNA2D4, TBC1D31, ABCD1, CD40LG, PPP1R15A, S100A6, LGALS3, NR1D2, GLO1, RPL3, CD83, PDCD4, SCRN1, RAB18, TMPRSS3, BCL2, TPD52, MGAT1, RPL13, SPOCK2, YWHAH, PERP, SPTY2D1, CD96, SLC4A10, TPT1, PTPN13, GPR150, EEF1A1, TMEM273, RPL10A, HDAC9, CCR6, AQP3, SVIL, PARP8, SLC31A2, SESN1, OSTC, SERP1, LPXN, RNF144B, NRIP1, PDE8A, MAP3K4, PER1, RPS2, TC2N, SYTL2, ALOX5AP, PBXIP1, GPX4, DUSP16, DNAJB9, ELK3, BLK, EIF3L, GOLGA8B, FKBP5, TNIP1, RORC, CFH, ACP6, FTH1, PABPC1, FLT4, RPLP1, SNX9, DAB1, ATF7IP2, FKBP11, GALC, MYBL1, RORA, DPP4, GDI1, RPL11, SMCO4, LONRF3, KIF5C, IER5, NFKB2, AFF3, TYROBP, BEX5, MAF, MAEA, PFKFB3, RBMS1, KDSR, RGS14, TMEM123, NFKBIZ, NINJ1, TLE1, SLC7A8, RPL5, RPL6, ELOVL4, ICAM1, SDC4, SPON1, RARA, MYC, ERGIC1, HIPK2, JAK1, ADAM19, PAK2, ITM2B, PDK3, RPL12, CD69, SETD7, RPS6KA3, IKZF2, LTA, GNA15, ZNRF1, ODF2L, IL18R1, IL17A, JUN, IVNS1ABP, TNFRSF4, DYNLT3, WDR86, TPBG, SAMD12, LTK, RELB, IFT140, RPL18, CD28, ICAM2, CHD7, KLRG1, CDC42EP3, MKNK1

Column: 41467_2022_35583_MOESM10_ESM.xlsx-Supplementary_Fig_2c-cpms_of_boxplot_selected_genes_All_raw_data_is_found_under_GSE210534_on_the_GEO
Genes (12): CTLA4, GZMB, NR4A2, LAG3, TOX, PTPN6, TOX2, NR4A3, NR4A1, TNFRSF9, TCF7, PDCD1

Column: 41467_2022_35583_MOESM10_ESM.xlsx-Supplementary_Fig_2e-cpms_of_Tex-term_gene_set
Genes (94): ASB2, LAYN, HMOX1, CAMK1, CD27, FABP5, TNFRSF18, AHI1, KIR2DL4, TOX2, RBPJ, TNS3, RGS1, MS4A6A, CCL3, ATP8B4, ZC3H12C, FAM3C, PHEX, HLA-DRA, MAST4, PKM, LMCD1, GAPDH, INPP5F, TBC1D4, CSF1, FUT8, SNX9, ZBED2, FKBP1A, TNFRSF9, CLNK, VDR, NDFIP2, PDCD1, TNFSF4, SYNGR2, SIRPG, LYST, MYO1E, PON2, VCAM1, GZMB, PARK7, NAB1, ETV1, LRRN3, GNG4, TSPAN13, CCND2, TOX, AKAP5, GFOD1, CD109, CHN1, PTMS, LAG3, CTLA4, CD200, TPI1, TIGIT, CD63, CD82, PHLDA1, ICOS, HAVCR2, RAB27A, DNPH1, BATF, ENTPD1, ID3, AFAP1L2, DUSP4, GALNT2, ITM2A, RGS2, ACP5, CXCR6, UBE2F, SARDH, KRT86, CD7, SNAP47, IL2RA, SOX4, GOLIM4, SRGAP3, CTSD, GEM, PDE7B, ITGAE, IFITM10, IGFLR1
